Gene lists read by software from the paper's tables and supplementary files (Rummagene). Names were converted to human gene symbols, whatever the organism studied; row order is not kept.

Genes (27): TARDBP, DNAJC6, TIA1, APP, LRRK2, ADORA1, ELAVL1, VPS13C, SPG11, SETX, EPHA4, MARK4, GCH1, MATR3, EP300, VPS35, FBXO7, VAPB, ATM, FIG4, MAPT, TUBA4A, PARK7, NOTCH3, ALS2, TAF1, PLA2G6
Column: media-7.xlsx-Supplemental_Table_6-Gene; media-12.xlsx-Sheet1-gene
Caption: were selected for validation and 87.8% of them were confirmed by deep amplicon sequencing (**Supplementary Table 6**)

Genes (7): HNRNPA1, MAPT, SETX, SQSTM1, GRN, DCTN1, NEFH
Column: media-5.xlsx-Predicted_pathogenic_mut-Gene
Caption: Data Fig. 2. Overall, 20.6% (60/291) of ALS, 26.5% (31/117) of FTD and 0.7% (1/1**4**)

Genes (33): CALCOCO2, CEP85L, TRPM7, MPND, RNF25, SF3B1, C2CD5, FBXW7, LMNA, TNR, CSF1R, SIPA1L2, ZNF787, PFKL, DIP2A, RPA2, MAP3K10, H1-10, HTT, VPS51, PDGFRA, CEBPA, LRPPRC, NGEF, MEX3C, NUP155, FGFR1, DYNC1H1, ZBTB47, RBM17, SEC16A, PRELID3B, ZNRF3
Column: media-11.xlsx-als_strict_mosaic_gene_anno-Gene
Caption: cases that did not harbor other pathogenic germline or somatic mutations (Fig. 6a and **Supplementary Table 10**)

Genes (50): AKT1, ELAVL1, DCTN1, ATP6AP2, UBQLN2, PSEN1, DNAJC13, MATR3, NOTCH3, TBK1, SYNJ1, SETX, FBXO7, VPS35, THAP1, PARK7, SGTA, FIG4, TAF1, GIGYF2, PRRT2, SNCA, PRNP, VPS13C, MARK2, ABCA7, UCHL1, APP, MARK4, FUS, ALS2, TARDBP, ADORA1, GCH1, EP300, ATXN2, EPHA4, ATM, TIA1, PLA2G6, PINK1, ANO3, TUBA4A, C9orf72, SPG11, VAPB, LRRK2, MAPT, DNAJC6, TBP
Column: media-6.xlsx-Supplemental_Table_5-Gene
Caption: The custom pipeline identified 167 somatic SNVs and indels from our MIP sequencing data (**Supplementary Table 5**)

Genes (12): VAPB, VCP, OPTN, SOD1, FUS, TARDBP, NEK1, ANXA11, MAPT, TBK1, GRN, PSEN1
Column: media-4.xlsx-Reported_ALS_or_FTD_mut-Gene
Caption: germline mutations in ALS and FTD genes that have been previously reported (Fig. 2a, **Supplementary Table 3**)

Genes (16): ATXN2, FIG4, MATR3, VCP, NEFH, ATP13A2, TBK1, ANXA11, GRN, OPTN, MAPT, ALS2, DCTN1, NEK1, CHMP2B, SETX
Column: media-4.xlsx-Predicted_pathogenic_mut-Gene
Caption: germline mutations in ALS and FTD genes that have been previously reported (Fig. 2a, **Supplementary Table 3**)

Genes (7): TUBA4A, MATR3, APP, ALS2, SETX, TARDBP, TIA1
Column: media-8.xlsx-Sheet1-Gene
Caption: resulted in 8 predicted pathogenic somatic SNVs in previously known ALS and FTD/Tau-proteinopathy genes (**Supplementary Table 7**)

Genes (84): MAPT, PRKRA, ATP6AP2, VAPB, MATR3, APTX, GIGYF2, LRRK2, PRNP, NEK1, HNRNPA2B1, EPHA4, DNAJC13, PINK1, PLA2G6, TUBA4A, DNMT1, HTRA2, NEFH, APP, AKT1, FBXO7, ANXA11, SOD1, TMEM230, OPTN, ATP13A2, UCHL1, DNAJC6, APOE, GCH1, CHCHD10, TARDBP, MARK4, TYROBP, TOR1A, LMNB1, POLG, PRKN, CHMP2B, SETX, VPS13C, ADORA1, CLCN6, ITM2B, EIF4G1, ATXN2, FUS, UBQLN2, SPAST, SNCA, ATM, ABCA7, SQSTM1, HNRNPA1, ANG, ALS2, ATP1A3, RAB39B, ANO3, DCTN1, CHCHD2, EP300, CSF1R, TAF1, SYNJ1, THAP1, PARK7, VPS35, FIG4, SGTA, TREM2, PRRT2, PSEN1, TH, PFN1, TBK1, ELAVL1, VCP, PANK2, TBP, GRN, PSEN2, MARK2
Column: media-3.xlsx-Sheet1-Gene
Caption: genes, 28 Parkinson’s disease genes, and 16 genes associated with other rare neurodegenerative disorders (**Supplementary Table 2**)

Paper: PMC10705414
